Paper: PMC6767993
Source: Rummagene, which extracts columns of genes from supplementary tables. Genes are given as human symbols even where the study used another organism, and not in the table's order.

Column: Table_2.xlsx-工作表1-Supplementary_Table_2_TBF_major_hubs
Caption: as the major hubs of the network. Among the 41 major hubs identified ( **Table S2**)  Click here for additional data file
Genes (41): CD40, TGFB1, FYN, PIK3CG, SRC, CREB1, CSF2, LCK, MAPK1, AKT1, CXCL8, IL4, CCL2, MAPK14, PIK3CA, STAT1, PTGS2, STAT3, IL6, CALM2, MAPK3, CXCL12, PIK3CD, JUN, SYK, NR3C1, RELA, NFKBIA, TP53, MAPK8, HSP90AA1, EGFR, ESR1, MAP2K1, IL2, BCL2, IL10, NFKB1, PTPRC, FOS, JAK2
